Paper: PMC13590050
Source: Rummagene, which extracts columns of genes from supplementary tables. Genes are given as human symbols even where the study used another organism, and not in the table's order.

Column: v1.xml-Table_2-Gene_name
Genes (6): PMEL, TYRP1, PAX3, MITF, DCT, MLANA

Column: mmc1.pdf-1-Gene
Genes (20): FST, MRC2, SHISA2, SULF2, PTGS2, SEC24D, SETBP1, HTRA1, COL4A1, RASL11A, FOXC1, COL12A1, LPAR1, COL14A1, COL4A2, TGFBI, PRRX1, TWIST1, MAP1B, HIC1

Column: mmc2.xlsx-Supplementary_table_1-Unnamed_0
Genes (112): ANTXR1, NID1, PLAGL1, RBMS3, MAP1B, C1S, PLPP3, C1R, SOCS1, RCAN2, PRSS12, TGM2, KCTD12, BGN, TIMP3, COL14A1, PDGFRB, THY1, FOXC1, TCF4, EGFL6, PLAC9, RGS5, FBLN1, SFRP1, SPARCL1, NFKBIZ, PDLIM2, SFRP4, GPC3, RORB, CLU, GUCY1A1, ARHGAP28, ZFHX4, CPED1, DACH1, SCARA5, LHFPL6, MEST, EFEMP1, DCN, PITX1, LAMB1, EDNRA, CPE, SLC26A7, OLFML3, FHL2, COL5A1, SPINT2, NREP, DOK5, PMEPA1, COL4A1, RSPO3, PID1, FBN2, MAFB, FXYD1, ALDH1A2, ECRG4, DYNLT3, PCOLCE, FOXP1, BASP1, FXYD6, BICC1, SVIL, PLPP1, COX7A1, OLFML2B, PRRX1, SULF1, ADGRA2, COL4A2, NDNF, MXRA8, EMILIN1, PDGFRA, LIMCH1, JAG1, FOXF2, RARRES2, ZNF711, CDH11, ANGPT1, MRC2, CSRP2, ELN, IGFBP6, EDN3, MFAP4, FLRT2, GSTM5, GLT8D2, PCDH18, TRIO, CCDC68, CD248, TGFBI, SMOC2, FRZB, CYP1B1, EFNB2, BMP5, PITX2, ADM, CXCL12, LTBP4, SYNPO2, NR2F1

Column: mmc3.xlsx-Supplementary_table_3-gene
Genes (182): PDE3A, COL5A1, TMEM47, PTGER2, SHISA2, HHIP, S100A16, ECRG4, FOXC2, PLPP3, NNAT, CREB3L1, MFAP4, HIC1, COL4A2, SEMA3D, TSHZ2, CARD16, LPAR1, CPE, CDH11, DCN, GPC3, TGM2, CDO1, LUM, PID1, SYNPO2, PRRX2, TMEM119, OLFML3, PLAGL1, SLC26A7, HAPLN3, SPINT2, ANGPT1, MAP1B, BMERB1, IGF1, C1S, TWIST2, NID2, MRC2, GLT8D2, COL9A1, PDGFRB, LAMP5, SFRP1, AXL, COL8A2, SMOC2, ADM, DYNLT3, RGS5, PRSS12, RASL11A, GUCY1A1, NOVA1, BMP5, COL4A1, TBX3, IGF2, PCDH18, RORB, FOXC1, EBF1, FAM110B, SPARCL1, PDGFRA, DACH1, COL4A5, NOTCH3, COL21A1, GGT5, PTGS2, COL12A1, ALDH1A2, ADGRL2, CLMP, LIMCH1, EGFR, FST, OLFML1, FHL2, TGFBI, HSPB6, RARRES1, C1QTNF2, MEST, FLRT2, PITX1, HTRA1, SIX1, EMILIN1, KAZALD1, ZMAT4, CLEC14A, CADM2, SETBP1, S1PR3, DHRS3, THY1, FBLN5, SULF1, LRIG3, MXRA8, FXYD1, NFIX, FOXF2, ZFHX4, NDNF, FBN2, JCAD, CFH, SCARA5, OTULINL, ARHGAP29, ABI3BP, FLNB, COL25A1, GSTM5, ISLR, OLFM2, OMD, F10, RFTN1, PIM1, CXCL12, DPYSL3, FXYD6, EPHA3, IGFBP6, EDN3, TPBG, PLEKHH2, SULF2, FILIP1L, PITX2, PALLD, TWIST1, TLE2, EPHB6, C1R, PLOD2, FLRT3, ITM2A, RDH10, FMOD, EHD2, KRT8, PIEZO2, EDNRA, SEC24D, CD248, PRSS35, BICC1, MAN1C1, FRZB, PTCH1, THSD4, COL14A1, TAGLN, PRRX1, FZD2, RSPO3, CYP1B1, LIFR, DKK2, RCN3, KRT18, NRP1, VSTM4, EFEMP1, LRRC17, RCAN2, OLFML2B, IFITM1, TCIM, MDFI, ADAMTSL1, ALKAL2, ITIH5
